Paper: PMC9720300
Source: Rummagene, which extracts columns of genes from supplementary tables. Genes are given as human symbols even where the study used another organism, and not in the table's order.

Column: DataSheet_1.docx-1-Gene
Caption: of R software for batch correction. All patients’ clinical information is described in ( **Supplementary Table S1**)  Click here for additional data file
Genes (22): ACLY, AKAP12, B4GALNT2, CYP1B1, DTNA, EPHX1, FAAH, FASN, GALK1, GAPDH, KDELR3, LDLR, MECR, MYC, NFIL3, PGF, PTGER4, PTGIS, PVR, SCD, SRPX, TP53INP2
